Source: Rummagene, which extracts columns of genes from supplementary tables. Genes are given as human symbols even where the study used another organism, and not in the table's order.

Genes (9): FABP4, FABP5, GAPDH, MYH11, MYO1D, MYOM1, MYORG, PLIN2, PPARG
Column: mmc1.docx-0-Gene

Paper: PMC11786077
